Gene lists read by software from the paper's tables and supplementary files (Rummagene). Names were converted to human gene symbols, whatever the organism studied; row order is not kept.

Genes (5): CXCL10, CXCL11, SAMD9L, IL15, GAPDH
Column: mmr-10-06-2851.pdf-0-Gene

Genes (49): ARHGAP21, UBE2L6, USP1, DCAF8, SETD2, SLC38A1, GCC2, TLN1, PARP9, FAF2, GBP7, APOL6, NF1, C1R, BIRC6, TAP1, ITGB1, PARP14, PHACTR2, CPNE3, WASL, GPD2, UFL1, UHMK1, USP10, WASHC4, PSMB9, TPR, CDC27, NUP58, SLMAP, USO1, OGA, DTX3L, MIS18BP1, OTUD4, NIPAL1, CALD1, G2E3, EZR, PSME4, LIMA1, APOL3, INPP4B, PDP1, PLAAT4, COIL, GBP1, PUS7L
Column: mmr-10-06-2851.pdf-2-Gene

Genes (43): PRRC2C, CLSTN1, TOP1, KNL1, TIPARP, PPP4R2, C1S, DYNC1H1, ZNFX1, ENC1, RSAD2, XAF1, CENPF, MOB1A, CHURC1, FMR1, DSC2, SRPRA, IQGAP1, MYO6, WDFY1, APPL1, MBNL1, WNK1, ZC3H11A, PRKDC, KIF14, WAPL, CMPK2, IFIT2, CCND2, EEA1, BAZ1B, ITGA4, ODF2L, DHX9, ZFR, BOD1L1, PLCB4, RTP4, SPTBN1, MAP4K5, THAP6
Column: mmr-10-06-2851.pdf-3-Gene

Genes (19): BDP1, KCTD9, NOL8, CEP350, CCDC186, EHBP1, SLF1, BTN3A3, EPSTI1, MTUS1, ATXN7L3B, TMTC3, PPFIBP1, RAD21, RNF213, SAMD9L, HP1BP3, SF3B1, BTBD10
Column: mmr-10-06-2851.pdf-4-Gene

Paper: PMC4227417
